Paper: PMC11511670
Gene lists read by software from the paper's tables and supplementary files (Rummagene). Names were converted to human gene symbols, whatever the organism studied; row order is not kept.

Column: CTM2-14-e70074.nxml-TABLE_1-Gene
Genes (8): CYP21A2, GALC, GJB2, MLC1, POLG, SLC12A3, SMPD1, UGT1A1

Column: CTM2-14-e70074-s001.docx-0-Gene
Genes (13): ARHGEF10, ATP7B, CASP2, ERG, IGF1R, IL4, KCNIP4, KLK3, LMNA, NF1, PAX3, PKD1, PKD2

Column: CTM2-14-e70074-s003.xlsx-Table_S2-Unnamed_4
Genes (433): ABCA12, ABCA4, ABCB11, ABCB4, ABCC8, ABCD1, ABCD3, ABCG5, ABCG8, ACAD8, ACAD9, ACADM, ACADS, ACADSB, ACADVL, ACAT1, ACOX1, ACOX2, ACSF3, ADA, ADAMTS2, ADGRG1, ADGRV1, AGA, AGL, AGPS, AGXT, AHI1, AIRE, AKR1D1, ALDH3A2, ALDOB, ALG1, ALG12, ALG3, ALG6, ALG8, ALMS1, ALPL, AMACR, AMT, ANO5, AR, ARG1, ARL6, ARSA, ARSB, ARSL, ASL, ASNS, ASPA, ASS1, ATM, ATP6V1B1, ATP7A, ATP7B, ATP8B1, ATRX, AUH, B4GALT1, BBS1, BBS10, BBS12, BBS2, BBS4, BCHE, BCKDHA, BCKDHB, BCS1L, BLM, BSND, BTD, BTK, CAPN3, CBS, CC2D2A, CCDC39, CD40LG, CDH23, CEP290, CERKL, CFTR, CHAT, CHRNA1, CHRNE, CHRNG, CIITA, CLCN7, CLN3, CLN5, CLN6, CLN8, CLPB, CLRN1, CNGB3, COL17A1, COL1A2, COL27A1, COL7A1, COLQ, CPLANE1, CPS1, CPT1A, CPT2, CRB1, CTNS, CTSD, CTSK, CYBA, CYBC1, CYP11B1, CYP11B2, CYP17A1, CYP19A1, CYP1B1, CYP21A2, CYP27A1, CYP7B1, DAG1, DBT, DCLRE1C, DCT, DCX, DHCR7, DHDDS, DLD, DMD, DNAAF19, DNAH5, DNAI1, DNAI2, DNAJC12, DNAJC19, DNAL1, DNMT3B, DOK7, DOLK, DPAGT1, DPM1, DPYD, DYSF, EDA, EIF2AK3, EIF2B5, ELP1, EMD, ERCC6, ERCC8, ESCO2, ETFA, ETFB, ETFDH, ETHE1, EVC, EVC2, EXOSC3, EYS, F11, F2, F5, F8, F9, FAH, FAM161A, FANCA, FANCC, FANCD2, FANCG, FANCI, FH, FHL1, FKRP, FKTN, G6PC1, G6PC3, GAA, GALC, GALE, GALK1, GALM, GALNS, GALT, GAMT, GBA1, GBE1, GCDH, GCH1, GFM1, GHR, GJB2, GJB6, GLA, GLB1, GLDC, GLE1, GMPPB, GNE, GNPTAB, GNPTG, GNS, GP1BA, GP9, GPR143, GRHPR, GUSB, HADH, HADHA, HADHB, HAX1, HBB, HCFC1, HEXA, HEXB, HGSNAT, HLCS, HMGCL, HMGCS2, HOGA1, HPD, HPS1, HPS3, HPS4, HPS5, HPS6, HSD17B3, HSD17B4, HSD3B2, HSD3B7, HTRA2, HYAL1, HYLS1, IDS, IDUA, IL2RG, IVD, KCNJ11, L1CAM, LAMA2, LAMA3, LAMB3, LAMC2, LARGE1, LCA5, LDLRAP1, LHX3, LIFR, LIPA, LMBRD1, LMNA, LOXHD1, LPL, LRMDA, LRP5, LRPPRC, LYST, MAN2B1, MAT1A, MC1R, MCCC1, MCCC2, MCEE, MCOLN1, MED17, MEFV, MESP2, MFSD8, MKKS, MKS1, MLC1, MMAA, MMAB, MMACHC, MMADHC, MMUT, MOCS1, MOGS, MPDU1, MPI, MPL, MPV17, MTHFR, MTM1, MTR, MTRR, MTTP, MYO7A, NADK2, NAGLU, NAGS, NBN, NCF2, NDRG1, NDUFAF5, NDUFS6, NEB, NPC1, NPC2, NPHP1, NR0B1, NR1H4, NR2E3, NTRK1, OAT, OCA2, ODAD3, OPA3, OTC, PAH, PC, PCBD1, PCCA, PCCB, PCDH15, PDE6A, PDE6B, PDHB, PEX1, PEX10, PEX12, PEX2, PEX6, PEX7, PFKM, PHGDH, PLA2G6, PLOD1, PMM2, POLG, POMGNT1, POMT1, POMT2, POU1F1, PPT1, PRDX1, PRF1, PROP1, PRPS1, PTS, PUS1, PYGM, QDPR, RAB23, RAG1, RAG2, RAPSN, RARS2, RDH12, RFT1, RP2, RPE65, RPGR, RPGRIP1L, RS1, RTEL1, SACS, SAG, SAMHD1, SBDS, SEPSECS, SERPINA1, SGCA, SGCB, SGCD, SGCG, SGSH, SH2D1A, SKIC3, SLC12A3, SLC12A6, SLC17A5, SLC22A5, SLC24A5, SLC25A13, SLC25A15, SLC25A20, SLC26A2, SLC26A3, SLC26A4, SLC35A1, SLC35A3, SLC35C1, SLC37A4, SLC39A4, SLC45A2, SLC4A11, SLC6A8, SLC7A7, SMN1, SMPD1, SPINK5, SRD5A3, ST3GAL5, STAR, STX11, STXBP2, SUMF1, TAT, TCIRG1, TECPR2, TGM1, TH, TIMM50, TJP2, TMEM216, TMEM67, TPP1, TRIM32, TRIM37, TRMU, TSFM, TSHB, TSHR, TTPA, TYMP, TYR, TYRP1, UGT1A1, UNC13D, USH1C, USH1G, USH2A, VPS13A, VPS13B, VPS45, VRK1, VSX2, WAS, WFS1, WNT10A, XIAP, XPA, XPC, ZFYVE26

Column: CTM2-14-e70074-s003.xlsx-Table_S2-Unnamed_5
Genes (135): ABCB11, ABCB4, ABCD1, ADGRG1, ADGRV1, AHI1, ALDH3A2, ALMS1, ARL6, ARSA, ASPA, ATP6V1B1, ATP8B1, ATRX, BBS1, BBS10, BBS12, BBS2, BBS4, BCS1L, BLM, BSND, CC2D2A, CDH23, CEP290, CFTR, CHRNG, CLN3, CLN5, CLN6, CLN8, CLRN1, COL1A2, COL27A1, CPLANE1, CTSD, DCX, DHCR7, DNMT3B, EDA, EIF2AK3, EIF2B5, ELP1, ERCC6, ERCC8, ESCO2, EVC, EVC2, EXOSC3, F11, F2, F5, F8, F9, FANCA, FANCC, FANCD2, FANCG, FANCI, G6PC3, GALC, GHR, GJB2, GJB6, GP1BA, GP9, HAX1, HBB, HEXA, HEXB, HPS1, HPS3, HPS4, HPS5, HPS6, HYLS1, L1CAM, LIFR, LOXHD1, LRP5, LRPPRC, LYST, MED17, MFSD8, MKKS, MKS1, MLC1, MPL, MTTP, MYO7A, NBN, NPHP1, NR1H4, NTRK1, PCDH15, PLA2G6, PLOD1, PPT1, PRPS1, PUS1, RARS2, RPGRIP1L, SACS, SAMHD1, SBDS, SEPSECS, SKIC3, SLC12A3, SLC12A6, SLC17A5, SLC26A3, SLC26A4, SLC35A3, SPINK5, ST3GAL5, TECPR2, TH, TJP2, TMEM216, TMEM67, TPP1, TRIM37, TRMU, TTPA, TYMP, USH1C, USH1G, USH2A, VPS13A, VPS13B, VPS45, VRK1, WFS1, WNT10A, ZFYVE26

Column: CTM2-14-e70074-s003.xlsx-Table_S3-Unnamed_3
Genes (297): ABCA12, ABCA4, ABCB11, ABCB4, ABCC8, ABCG5, ABCG8, ACAD8, ACADM, ACADS, ACADSB, ACADVL, ACAT1, ACOX2, ACSF3, ADA, ADAMTS2, ADGRG1, ADGRV1, AGA, AGL, AGXT, AHI1, AIRE, AKR1D1, ALDH3A2, ALDOB, ALG1, ALG12, ALG6, ALG8, ALMS1, ALPL, AMT, ANO5, AQP2, ARSA, ARSB, ASL, ASNS, ASPA, ASS1, ATM, ATP6V1B1, ATP7B, ATP8B1, BBS2, BCHE, BCKDHA, BCKDHB, BCS1L, BLM, BTD, CAPN3, CBS, CC2D2A, CCDC39, CDH23, CEP290, CERKL, CFTR, CHAT, CHRNE, CHRNG, CIITA, CLCN7, CLN5, CLN6, CLPB, CNGB3, COL17A1, COL27A1, COL4A3, COL4A4, COL7A1, COLQ, CPLANE1, CPS1, CPT2, CRB1, CTNS, CTSK, CYBA, CYP11B1, CYP11B2, CYP17A1, CYP19A1, CYP1B1, CYP21A2, CYP27A1, CYP7B1, DBT, DCT, DHCR7, DLD, DNAH5, DNAI2, DNAJC12, DOK7, DPAGT1, DPM1, DPYD, DYSF, DZIP1L, EIF2B5, ELP1, ERCC6, ERCC8, ESCO2, ETFDH, ETHE1, EVC, EVC2, EXOSC3, EYS, F11, F5, FAM161A, FANCA, FANCD2, FANCI, FKRP, FKTN, G6PC1, GAA, GALC, GALE, GALK1, GALM, GALNS, GALT, GAMT, GBA1, GBE1, GCDH, GFM1, GJB2, GLB1, GLDC, GLE1, GMPPB, GNE, GNPTAB, GNPTG, GP9, GRHPR, GUSB, HAX1, HBA2, HBB, HEXB, HGD, HLCS, HMGCL, HOGA1, HPS1, HPS3, HPS5, HPS6, HSD17B4, HSD3B7, IDUA, IVD, LAMA2, LAMA3, LAMB3, LAMC2, LCA5, LIPA, LMBRD1, LMNA, LOXHD1, LPL, LRP5, LRPPRC, LYST, MC1R, MCCC1, MCCC2, MCOLN1, MEFV, MESP2, MFSD8, MKS1, MLC1, MMACHC, MMADHC, MMUT, MOCS1, MPI, MPL, MTHFR, MTRR, MTTP, MYO7A, NADK2, NAGLU, NAGS, NBN, NEB, NPC1, NPHP1, NPHP3, NPHS1, NPHS2, NR2E3, NTRK1, OCA2, OCRL, ODAD3, PAH, PC, PCCA, PCCB, PCDH15, PDE6A, PDE6B, PEX1, PEX10, PEX12, PEX2, PEX6, PEX7, PHGDH, PKHD1, PLA2G6, PLCE1, PMM2, POLG, POMGNT1, POMT1, PPT1, PRF1, PTS, PYGM, RAG2, RAPSN, RARS2, RDH12, RPE65, RPGRIP1L, RTEL1, SACS, SBDS, SEPSECS, SERPINA1, SGCA, SGCB, SGSH, SKIC3, SLC12A3, SLC22A5, SLC24A5, SLC25A13, SLC25A15, SLC25A20, SLC26A1, SLC26A2, SLC26A3, SLC26A4, SLC35A3, SLC37A4, SLC39A4, SLC45A2, SLC4A11, SLC7A7, SMARCAL1, SMPD1, SPINK5, ST3GAL5, STAR, STXBP2, SUMF1, TCIRG1, TECPR2, TGM1, TH, TMEM67, TPP1, TRIM37, TRMU, TSHR, TYR, TYRP1, UGT1A1, UNC13D, USH1C, USH2A, VPS13A, VPS13B, VRK1, VSX2, WFS1, WNT10A, XPA, XPC, ZFYVE26
